Source: Rummagene, which extracts columns of genes from supplementary tables. Genes are given as human symbols even where the study used another organism, and not in the table's order.

Genes (223): COX7B, IFITM2, ARPC1A, RHOQ, LST1, SMAP2, S100A12, MDH2, MANF, GMFG, CDC42, PRKX, DRAP1, TACC1, CST3, S100A9, ABRACL, GLUL, HTATIP2, UFD1, TSPO, TYMP, CCL3, FAM32A, CDC42EP3, CAPNS1, MAD1L1, CLPTM1, RIT1, BANF1, PHYKPL, SMS, CD74, KRAS, CTSC, IFI27L2, ARF6, PID1, ARPC1B, NINJ1, ATP5F1E, HSPA13, PDXK, CD68, RANBP1, RNH1, S100A8, CYP1B1, NDUFA2, ATP1B3, RHOA, MGAT1, CFD, GABARAP, SNAP29, SCP2, PPP1R14B, TMSB10, BID, OAZ1, UQCRFS1, S100A6, TMEM9B, NCOR2, CACUL1, SARAF, COXFA4, ATP6V1D, RBBP8, PSMA4, APH1A, SERF2, ARL8B, SPAG7, SEC61B, TMEM70, RPL24, CSTB, CTSD, CLEC7A, MTSS1, YWHAB, UBR4, ADGRE2, MMP24OS, DICER1, TNPO1, MT-CO1, NUMB, CARD16, PYCARD, NBPF9, TCIRG1, ZMAT2, DYNLT1, POLR3K, ARPC3, HIGD2A, PSMB8, CAPZA2, DNTTIP2, SYTL1, GOLT1B, ZFYVE16, CLEC12A, PSAP, TYROBP, ZEB2, LYZ, LYPD3, CSTA, SLC25A39, SRGN, HMGA1, RHEB, SSR3, ARHGDIB, ARPC2, MRPL52, YDJC, HES4, LILRB1, EIF4E2, EHBP1L1, TMED9, TMEM60, EIF6, H3-3A, IFI30, EGLN2, NELFE, MKRN1, FDX1, SFT2D2, TMEM167A, CDS2, RTN4, TAX1BP3, DENND10, ADA, PFN1, AIF1, CKB, PSMC6, FKBP1A, PTMA, BLOC1S2, SIGLEC10, CDC26, TAF9, RBM3, MZT2B, SPN, MICOS10, FCGR3A, MN1, TMSB4X, LILRB2, SCNM1, ATF6B, HLA-C, ELOC, LEPROT, NDUFB2, YBX1, FCER1G, SYAP1, GRK6, RNASET2, VPS29, PLEKHJ1, PPP1CA, HLA-DPB1, IFITM3, NSMAF, PLEKHB2, ATP6V1F, DDIT4, SSNA1, ADA2, CAPZB, COTL1, PLEKHM2, TREM1, MRPL40, GGA1, FGR, NPC2, COX6C, LTA4H, MEF2C, ARHGDIA, CALM3, IL15, CFL1, HSH2D, B2M, AP1S2, TMEM14B, CHCHD10, TRIM38, H2AZ1, S100A4, C1orf162, HLA-DPA1, CTSL, HSPA8, CFP, HSD17B11, SH3BP5, WARS1, UBE2I, ATP6V1G1, RAB32, CHCHD2, MVP, HLA-B, NDUFB1, ARPC5, NBPF10, CALHM6, KLF2, HLA-DRA
Column: 41467_2022_30893_MOESM14_ESM.xlsx-CD52-Genes
Caption: QTLs, we observed an interaction between genotype and stimulation condition (Fig. 4a, Supplementary Data **11**)  Supplementary Data 11

Genes (296): ERBIN, H3-3A, WARS1, MED10, ARHGDIB, YBX1, RAP2C, PLAC8, SIK1, MAP1LC3B, CLEC7A, RAP1B, CXCR4, IRF2BPL, SAMD9, TNFRSF14, TCF7L2, MT2A, PPM1F, ANKRD10, TRAPPC1, BTK, FURIN, SLC8A1, GID8, LRRC8C, KIDINS220, U2SURP, NDUFV2, ACAA1, GCH1, PTGER4, SIVA1, CYTH2, LGALS9, S100A4, SAFB2, WSB1, OAZ2, ITM2B, GNB4, WBP1L, OGDH, ERAP2, NDUFAF3, DNAJA1, CHST2, SMS, CAPZB, IFT57, DOCK5, MRPL57, RNF145, CARD16, GMFG, MORF4L1, TAF7, RGS19, PTPRC, THAP2, XIAP, RPLP0, FKBP1A, UBC, ATP13A3, IFIT3, PSPC1, HLA-C, UBA1, GBP1, PBRM1, PFN1, HERPUD1, LYL1, POU2F2, OAS1, LYZ, SLC11A1, STX11, IFIT2, MRPL20, SARAF, PIM3, PABPC4, RASSF5, POLR1D, AK4, STARD4, RASGEF1B, CD99, PAPSS2, EPSTI1, WASF2, ANPEP, IFITM3, PLEK, HDAC5, PML, MS4A4A, S100A9, SEC11A, RPL27A, CXCL16, ETNK1, CSF2RA, KLF6, STK10, HCK, PARP14, RPLP1, NUFIP2, CMTM6, CDC40, ACTR10, TSPAN14, MAP3K7CL, TXNIP, DGUOK, DRAP1, METAP2, ARPC3, SSU72, SEPTIN9, SLC15A3, STK26, ARHGAP4, CCR5, POLR2K, USP47, CHMP3, ATF3, PMAIP1, ATRX, ARF5, TESC, LRRC25, SIPA1L1, SNX10, CD74, TNFAIP8, PIK3R5, UBE2D1, RPS19, P2RX1, STX5, PSMD12, MMP19, ANXA2, INO80C, BASP1, ARPC1A, FCGR3A, OAS3, MX2, SEC61G, PIP4K2A, IRF9, FUNDC2, SMAP2, LAP3, SRI, PARP9, RNF213, RSRP1, HNMT, NIPA2, ABI1, ZNF706, IFI35, MED1, NCF2, ARRB1, SQOR, PTPN1, GRB2, VASP, SLC2A3, SUMO1, PHLDA1, SLC25A19, PSAP, RHOC, CYRIA, MTPN, UTRN, SIGLEC10, BID, PDIA3, WBP4, RABEP1, B2M, PDLIM5, ZNF580, CD69, ADA, CD83, GBP2, OASL, MYD88, CLEC2B, NUDT3, CMPK2, TPM3, CD93, LYRM1, IAH1, NR1H2, ARRB2, PILRA, HMOX1, LY6E, RAB8A, SERPINA1, DRAM1, RGS2, CALM2, CCT5, PGLS, IFITM2, TMC6, RNPS1, CIMAP1B, PLEKHB2, NAP1L1, S100A8, VHL, SQSTM1, TRIM25, HLA-DPA1, CFD, CORO1A, TAOK3, BBX, NELFE, ABRACL, EIF6, HES4, GSTK1, IFNGR1, ZC3HAV1, ATP1B3, MACROH2A1, LILRB2, MS4A7, NPC2, CTSC, CNTRL, ARAP2, OTUD1, DENND4B, SMPDL3A, HLA-E, NBN, CASP1, RXRA, TAP1, TYROBP, PDCD6IP, TPM4, ARPC5, CWC25, SFT2D2, CHD9, GOLT1B, DAD1, RABL2B, KMO, RNF181, VPS35, OGT, MX1, RBCK1, RSF1, TXN, DNAJC1, CD48, TNFSF14, CCL2, TNPO1, MYO1G, MCM5, HIGD1A, SMCO4, RNH1, APOBEC3A, HNRNPA2B1, SELENOT, XAF1, CST3, EIF2AK2, FAM107B, PYURF, CNDP2, FEM1C, ITPRIPL2, TPRA1
Column: 41467_2022_30893_MOESM14_ESM.xlsx-CLEC12A-Genes
Caption: QTLs, we observed an interaction between genotype and stimulation condition (Fig. 4a, Supplementary Data **11**)  Supplementary Data 11

Genes (1006): PPP1CB, SLC2A3, NDUFB9, MPHOSPH6, ENG, RPL11, CAP1, PLP2, EMD, GPAA1, MT-CYB, APOBEC3A, RSAD2, HNRNPA3, CNIH4, CEP170, SEC61G, PML, INHBA, VMO1, CYTH1, SLC25A6, LPXN, SLC7A5, ATP5MJ, LCP1, IL7R, PTGS2, BRI3, CCL2, TNIP3, RHOA, CRTAP, VASP, ATP5F1E, TMA7, MECP2, CXCR4, IRF1, TLR4, ADAM19, SLC30A1, SIGLEC7, LST1, TSG101, XRCC6, CD68, CD47, PPP1CA, JARID2, LYRM4, MRPL23, THBS1, CD274, P2RX7, IL2RG, RNF213, ZNF267, SLC43A3, LGALS2, IL1RN, RPL37, PLXNC1, IRF7, MXD1, CSNK1A1, CNPPD1, KCNJ2, REL, RHOC, OAZ2, TIPARP, CYBB, HMGA1, SMCO4, RPS13, ANXA5, MT-ND2, IQGAP1, MT2A, ITGAX, CD82, LILRB2, LCP2, STX11, RPS19, ARL8B, MYCBP2, AMPD3, CFL1, ATP5F1D, PDIA6, CPM, SMCHD1, CHST7, PAG1, DAPK1, PNPLA2, RPL37A, RPL23A, ANKRD11, DNPH1, EEF2, AP2M1, CNDP2, ZFAND5, SLIRP, SRI, RPLP2, PPP1R14B, S100A12, ARID5B, CAPG, GUK1, MPEG1, TPM4, PFN1, KMT2E, HERC5, SPHK1, ATP1B3, OAS1, IFITM2, B2M, SRGN, SQOR, GSTO1, CD48, FCGRT, IL1R1, NMI, ADSS2, SNF8, XAF1, EIF4A2, MICOS10, IL15, PLAC8, DMXL2, TMEM9B, RAD17, TCF7L2, OTUD1, LYSMD2, GTF3C6, IL3RA, STXBP2, DUSP4, ADAR, KANK1, BCAT1, TMSB4X, AIDA, IFIT3, RPL29, MLX, HNRNPH1, RPS28, LAMTOR1, ST8SIA4, POLD4, MDM2, CCL3L1, MAFB, ORAI2, USP16, NFKBIZ, VPS29, IAH1, GNA15, SPATA13, DIAPH1, PLK3, HMGB2, TPST1, IFI44L, HLX, GPR183, HERPUD1, LIMS1, DUSP6, TRIM38, SEC61B, DNAJB11, TANK, FFAR2, CYRIA, ETV3, PTPRE, RBBP8, UBE2L6, TMSB10, PCGF5, B3GNT5, RPL36AL, SNRPD1, REST, SP110, TIMM8B, BLOC1S2, ID2, SYNGR2, PSAP, TET2, LILRA2, XBP1, RPL17, KDM7A, PCBP2, CCL4, SLC9A8, DDX21, AZI2, SUMO1, SFT2D2, PRR13, NAMPT, BTG1, ATP6V1D, CBX3, CEMIP, YWHAG, BMI1, CXCL5, SOD2, FCAR, DDX5, GNLY, CSF3R, ZKSCAN1, CGAS, ADAM17, GPCPD1, CXCL3, HNRNPDL, ACTB, CD14, ADA, CASP5, RBCK1, NFAT5, PTPN2, MX1, S100A9, MAPKAPK3, BIRC3, DUSP10, TTC3, SRSF10, RHBDD2, YBX3, RIOK3, RGCC, SWAP70, NAA38, PHLDA1, NDUFB5, NOTCH2, WAS, GCH1, CALHM6, NCOR2, NCOA4, UBE2W, PTPN6, PIK3AP1, EIF4EBP1, TNKS2, RNF19B, PID1, RNH1, TNFSF13B, SH3BP5, FAU, SLC44A1, IFI6, QPCT, PILRA, GBP2, TLN1, MYL6, GID8, PPIF, CLEC7A, ETHE1, IFNGR1, GNS, HMGN1, HIGD1A, LAIR1, S100A6, NPL, UBE2Z, GPX4, AKIRIN1, ACOT9, ROCK1, CD59, AHR, RPL35A, BAZ1A, EIF1B, PNP, CSTB, ARL5B, TNFRSF12A, UBE2J1, ATXN1, GRB2, KLHL6, SOS1, BASP1, SLC7A1, EIF4H, SDF2L1, NFE2L2, UNC93B1, PPP4C, SLAMF7, BCL2A1, ARRB2, TSPO, COTL1, ATP5F1B, NCS1, WARS1, ARRDC3, LACTB, CAST, OASL, ANKRD22, RB1CC1, TMED5, PABPC4, ATP6V1F, SMIM30, HELZ2, LRRC8C, PDXK, SEC14L1, HLA-C, LRRFIP1, HIF1A, EHD1, DYNC1LI1, CEP135, RPL31, TREM1, SPAG7, CCNI, RPLP1, FTH1, PGLS, PLSCR1, PARP9, CUTA, NFYB, SESN2, IL1B, PPM1F, MAP3K2, PPM1N, CARD19, CCL20, MCUB, XRN1, GMFG, STK4, WSB1, SURF4, SESTD1, ZNFX1, CAPZA2, RPS18, HSPA5, TMEM176B, JPT1, PHF20L1, STAT2, NDST2, GPR137B, SPAG9, SPCS3, SAMSN1, DICER1, SLC25A5, TICAM1, RASGEF1B, CHCHD10, MYD88, CFLAR, CYTIP, FNDC3A, CSTA, STK26, GLA, SLC2A6, SMIM26, TGFB1, WIPF1, ANXA1, LSM6, DNAJC3, ABCA1, VIM, PABPN1, CTSB, PPDPF, CLEC4E, FTL, CHMP1B, HNRNPA2B1, SUB1, LY6E, FCN1, RPL27, DUT, ASPH, PPIB, TYMP, CCDC88A, TLE4, METAP2, MPZL1, STOM, SSR2, MYO1G, VAMP5, ADPGK, S100A4, CREBRF, EPSTI1, ISG20, OSTC, WASHC4, LILRA5, MX2, CALM1, PAFAH1B1, UGP2, ERP29, STK10, CARD16, IFNAR1, CMTM6, IL6, RBBP6, RPL24, ARNT2, TSC22D1, RAB21, ADGRE2, HLA-E, SGMS1, ZFP36L2, TMED2, BACH1, NDUFB2, CLTC, CLEC5A, LHFPL2, MTPN, MAP3K20, IFI44, CLEC2B, UBA52, NAPA, PTX3, SLC39A8, LAMP2, CORO1C, CNIH1, LAP3, RIN2, PPP1R11, ATP6V0E1, IFI30, SELENOT, SLC16A3, NICOL1, MT-ND5, CXCL16, LYZ, APLP2, NT5E, MET, RPL9, HSP90B1, FAM50A, POU2F2, ANKRD28, NDUFA6, ALCAM, TPT1, EIF5B, SAT1, CLTA, SLC8A1, CHMP5, STK17B, IFIT2, CD109, PSEN1, TMEM106A, EIF2S2, PRDX5, LILRB1, SLC7A7, VCAN, ARPC5, HIPK3, GPX1, AHNAK, EIF4E, RPS24, SIRPA, LGALS1, MT-CO2, TSPAN14, DCUN1D3, CREM, ANTXR2, BLVRB, AGTRAP, RBM8A, NDUFV2, ARL6IP5, FOXP1, RALY, IRAK3, SERPINA1, RGL4, TFDP1, ITGAV, STAT4, UBE2A, NSD3, CEBPB, YBX1, EEF1D, PDSS1, NBN, TRIM22, NDUFA11, SNRPF, BZW1, RAB8A, SGK1, ALDOA, TAGLN2, LSP1, PSME2, CALR, TNIP2, PCMTD1, ACTR1A, WDR11, CLIC4, EVI2B, ALOX5AP, C9orf72, NOP10, RPL22, MALT1, RHOQ, TNFAIP2, ATP6V1B2, ENO1, MAP2K3, AKR1A1, PIK3CB, NRIP3, CD93, RAC1, CTNNA1, ARL4A, PTPN1, DSE, ITGB1, SOD1, GNB4, TNFRSF1B, MRPL43, BID, LTA4H, NAP1L1, SLC7A11, CREG1, MS4A7, HS3ST3B1, FAM177A1, HSPA8, PLEK, PRKAG2, MTF1, NPC1, CCL7, PDE4DIP, RAP2C, LITAF, CTSL, ATP6V0D1, KIF5B, PLA2G7, LMNA, PELI1, HLA-DRB1, SEC24D, CD83, HCST, UBAC2, ARFGAP3, PRMT2, PTPRC, FYTTD1, ITPR2, DDX18, GRN, KYNU, RASSF4, CD40, DOCK8, RPL4, CD86, RPL19, ELK3, ANXA7, GMFB, GBP5, CMPK2, ATF3, B4GALT1, RPL8, MARCHF2, SNX10, FCER1G, RHOH, MCOLN1, TENT5A, SEPTIN9, C1orf122, MYL12A, PBRM1, FBRS, PRDX1, FAM107B, UQCRH, RPS16, PNRC1, MZT2B, BANP, PNPT1, STK38, SMARCA5, HES4, MAP3K4, DNAAF1, CD99, OPTN, HLA-B, LYN, TREX1, VEGFA, SMOX, KMO, ZFP36, UBE2E1, HCK, BNIP3L, LPCAT1, MS4A6A, ZNF292, EMILIN2, RNF13, CYP1B1, SPCS2, PSTPIP2, IL1A, PCID2, EIF4E2, DUSP2, CD2BP2, NR4A1, ARF4, GNB2, PLEKHO2, RPL34, CXCL1, EMP1, PPT1, RHOG, CUL3, FOSL2, MAML2, CCNL1, RABAC1, EREG, RPLP0, CCL3, STK40, TUBA1B, GNG2, UCP2, CTSS, GRINA, MYL12B, ACTR3, DOCK10, UXS1, APRT, BTF3, ATP13A3, IFI35, HIGD2A, RPS3A, MCMBP, MPC2, SLC16A10, ARAP2, PSMA4, TIMP1, SNX9, COXFA4L3, IFITM3, FCGR2A, PDLIM5, GPBP1, GBP4, ITSN2, IFT57, ISG15, PPP1R15B, METTL9, TXNIP, PMEPA1, STAG2, CRADD, C3AR1, ICAM1, EPM2AIP1, TAOK3, MT-CO1, QKI, TMED7, ATOX1, CRIP1, PDE4B, DLD, TRIM27, SH3BGRL3, SP100, MPC1, TNF, GDI2, SRSF3, OLR1, EGLN2, GABARAPL2, FAM111A, SMPDL3A, NIBAN2, DAB2, LGALS3, GBP1, IDO1, RPL23, HLA-DQA1, MAPKAPK2, MBP, UBE2Q1, ARL6IP6, SGTB, YWHAB, NOP53, STK24, NOL7, UBL5, OGFRL1, MARCKS, NUS1, TACC1, TCIRG1, PPIA, LILRB4, OAS2, CCL5, SSR4, ARPC2, SERPINB9, CREB3, TDP2, IER2, COX17, FGR, CLEC12A, UXT, RPS6KA3, RGS19, RPS14, YWHAZ, RALBP1, TRAM1, GK, DRAM1, TOMM7, MARCKSL1, SLC31A2, CDC42SE1, PRNP, SAMD9L, CFP, CD44, RNF144B, NAGK, FCGR3A, IGSF6, ARPC3, TMEM50A, IVNS1ABP, LDHB, DYNLT1, ADAM8, ELL2, PTAFR, GNAI3, SYK, IER5, TAP1, FNDC3B, MCL1, OAS3, CD69, PTPN12, IL10RA, SSB, S100A11, H3-3A, SEMA6B, SNRPG, CCR5, PAPSS2, CD74, LDHA, SNRPB, SAMD9, ASAH1, SERPINB2, PRELID1, CLDND1, OAZ1, NPTN, RBX1, COX5A, RBM47, RNF181, HLA-DRA, MTHFS, LRRC25, GPR68, COX7A2L, PAFAH1B2, PPP1R18, PYM1, RIPK2, ATP6V1G1, ATP6V1C1, LYPD3, STX3, SEC62, PARP14, PFDN5, M6PR, JAK1, THEMIS2, RNF145, UBXN1, TPRA1, DTX3L, GPR65, FLNA, BRK1, TNFAIP6, ATOSB, CD300C, SPG21, GAPDH, HK2, LIMK2, CTSH, TFEC, AIF1, EEF1A1, PLEKHB2, DBI, JUNB, TPM3, PIM1, MARK3, MMP19, S100A8, HCLS1, CCDC50, SUSD6, STK38L, NDUFB1, RNF11, ATP5MC3, PTGER4, HAVCR2, AKIRIN2, SERP1, SIPA1L1, TRPS1, TNFRSF14, CST3, CYB561A3, PNN, DCP2, COX4I1, NIPBL, ACOD1, IL10, RAB20, RAP1B, FNBP1, ADAM9, NAAA, CNBP, FURIN, PRKCB, NFKB2, EIF5, SRSF5, MAP3K13, DNAJA1, HLA-DPA1, ABI1, HNRNPM, SIAH2, ARL4C, GLIPR1, IFNGR2, RPL26, CD37, PTMA, PIM3, DRAP1, ANKRD12, GLUL, STAT1, DDIT4, RAD21, LY96, SDC4, PTGIR, MGST1, ACTN1, EIF2AK2, S100A10, STAT5A, DENND5A, POR, RELB, RPS10, GCLM, CD63, CHMP4B, ANPEP, CYSTM1, ZC3HAV1, CITED2, DNAJB6, SOAT1, MANF, ATG3, CDKN1A, IL6R, PTEN, CASP1, BIRC2, RPL7, APOL6, EAF1, RASSF5, RP2, SLC11A1, PDE7A, KLF6, HIPK2, DDX17, MYDGF, SRSF7, NBPF10, KDELR2, PDIA3, NUDT3, CALM2, CASP4, MN1, PSMB9, MBD2, GSAP, NCF2, CANX, MSC, RAB5A
Column: 41467_2022_30893_MOESM14_ESM.xlsx-CTSC-Genes
Caption: QTLs, we observed an interaction between genotype and stimulation condition (Fig. 4a, Supplementary Data **11**)  Supplementary Data 11

Genes (207): HSBP1, MT-ND1, MRPL52, CYP1B1, SARAF, SLC8A1, CLTA, MTHFD2, CD40, HSP90AA1, ANAPC11, OSER1, UBB, NDUFV3, YWHAG, CALR, PPP1R14B, BATF3, CPM, SERF2, ADAP1, DUSP23, PKM, PRCP, TAF11, ARPC1B, GNAI2, TMBIM1, SGK1, MRAS, SQLE, DPYSL2, SRPRA, NDUFS8, PTPN12, RPL38, ARF4, SMIM30, PHLDA2, TAOK3, ZNF706, HIGD1A, SDC2, RAB1A, ATF3, TUBA1B, MYDGF, SYK, RAB5IF, RICTOR, COX17, HBEGF, INHBA, IL10RB, GPX4, CIAO2B, SLA, VCP, YPEL5, PDCD5, SUGT1, COXFA4, PCK2, SSU72, TFG, RHOA, RPS28, TXNL4A, ZMIZ1, SEC61G, SNRPF, NDUFAB1, SNX8, BRMS1, SEC11C, NCF2, MRPS5, SH3BP5, CDK2AP2, SNRPD1, VAMP8, NEK6, CALM1, GPX1, KCNN4, SMIM12, WBP4, CDKN2D, CD151, PLEKHO1, IL3RA, RAB31, COX8A, AGPAT3, NKG7, RALA, SH3BGRL3, EMP1, RAC1, CSNK2B, CHTOP, TXNRD1, PIN4, SMAP1, RAB20, SF3B5, MRPL47, RPS6KA1, FKBP1A, STIP1, TMSB10, REEP5, ATP5MF, NDUFC1, COX16, TMEM179B, UQCRQ, FUOM, KRT10, PDXK, PTPRE, TXNDC17, UBE2I, CEBPA, UQCR10, AK4, NDUFB2, APOBEC3C, YTHDF2, ATP5PF, NOP10, PSMB6, OGFR, BID, PBDC1, TRAM1, MYL6, RAB2A, CHST11, ENY2, YWHAB, CFL1, SLC25A11, LSP1, COX5A, SRSF9, GNB2, UBL5, BCL2L1, MSRA, MRPS15, GSN, BRD7, JTB, ARPC2, N4BP2L2, NDUFC2, VPS28, LAMTOR1, TSPO, FKBP2, TMED9, TMSB4X, LSM4, CHCHD10, RPS19BP1, ARHGAP10, CALU, RBIS, LEPROT, DYNLL1, GTF3C6, PLEKHB2, SNCA, CHCHD2, MRPL51, SLIRP, PSMD8, BRI3, MRPL11, TSLIG1, TBCA, RHBDD2, HPCAL1, MCUR1, CD33, GMFB, NACA, FERMT3, DDX21, CTDNEP1, ITPRIPL2, RPL36, ORMDL1, TSC22D3, PCMT1, RBM19, MRPL17, LAT2, SDC4, MGAT1, ATP6V0B, ILRUN, MAPK6, BSG, TPM3, MRPS6
Column: 41467_2022_30893_MOESM14_ESM.xlsx-DNAJC15-Genes
Caption: QTLs, we observed an interaction between genotype and stimulation condition (Fig. 4a, Supplementary Data **11**)  Supplementary Data 11

Genes (6): GLYR1, RPL35A, SRSF6, ARHGEF2, TXNIP, MAFG
Column: 41467_2022_30893_MOESM14_ESM.xlsx-ERAP2-Genes
Caption: QTLs, we observed an interaction between genotype and stimulation condition (Fig. 4a, Supplementary Data **11**)  Supplementary Data 11

Genes (211): RGS10, CSF2RA, TUBA1B, RASSF4, ZFP36L1, POLE4, APOL3, JAGN1, TNFSF13B, TYROBP, YBX1, GNG5, ITPRIPL2, CALHM6, DNAJC15, IFI6, S100A6, HMGB1, GNB2, CISH, UGP2, LAMTOR5, CYB5A, GUK1, SH3BGRL3, TRIM26, PSMB9, SCPEP1, CYRIA, LST1, ACTB, KDELR2, SPRED1, CST3, PSAP, NKAP, TIMP2, SLC25A6, TFRC, PPM1M, RBMX, LAMTOR2, HLA-DRA, SMCO4, PFN1, WARS1, NCF1, SIRPA, EFHD2, CD74, ACP5, RPS2, REEP5, GLRX, CXCL16, PPA1, PRDX1, LAP3, CALM3, PTAFR, AHNAK, HLA-DPA1, CELF2, NUP62, ZNF706, SLC8A1, LYZ, BLOC1S6, LILRA5, BIRC2, CYBB, BNIP2, HSPA5, AP2S1, CTSC, RB1CC1, SCARB2, RGL1, FTL, GBP1, CYRIB, GTPBP4, PHACTR2, DRAP1, SLC35B1, CIRSR, RPL41, GSN, MOB1A, RNF149, MRPL14, COPRS, AKR1A1, ARAP1, HLA-DRB1, MRPS6, TMEM70, ATP5PD, CCR5, TMEM147, IKBKE, SLAMF7, SEC61B, TYMP, HLA-DPB1, SNX10, POLD4, HLA-C, CALR, GSAP, ARPC1B, ZFAND5, PEA15, AKIRIN2, TAP1, DNAJC3, RPLP1, LAMTOR1, IFI30, ATP6V0E1, TCEAL4, SNAPIN, PTPN6, SNAPC2, KCTD12, TMEM183A, DPYSL2, EFTUD2, BLVRB, GLUL, DEK, IL4I1, HERPUD1, FKBP15, AP3D1, PPP1R9B, UNC50, CTSH, PPDPF, TIMM8B, GNG10, NCF2, HLA-DQB1, SAMHD1, CD53, HLA-B, LSM2, CD99, AIF1, LSM10, MYOF, CTSB, GRINA, CALU, CKLF, TSPO, SDHB, SYF2, IL18BP, BCKDK, SLFN11, CTSS, FCGR2A, COTL1, LITAF, ADGRE2, DAB2, HSP90AA1, VAMP8, SAMSN1, STAT1, PLD3, RTL8C, MOB3B, MAFB, GPCPD1, PID1, KMT2E, THEMIS2, COX8A, LYSMD2, TMX2, KIAA0930, COX14, ZFYVE16, PDXK, HLA-A, PLA2G7, CTSZ, IL17RA, NEDD8, LGALS9, TMSB10, TNS3, ST3GAL5, PPM1N, CTSD, CCDC47, VAMP5, IQGAP2, B2M, CSF2RB, RBIS, UQCC5, GPBP1, NENF, PSMD4, YBX3, ATP6V1A, ADAP2, HLA-DMA
Column: 41467_2022_30893_MOESM14_ESM.xlsx-HLA-DQA1-Genes
Caption: QTLs, we observed an interaction between genotype and stimulation condition (Fig. 4a, Supplementary Data **11**)  Supplementary Data 11

Paper: PMC9174272 (part 1 of 10)
